Paper: PMC8047200
Gene lists read by software from the paper's tables and supplementary files (Rummagene). Names were converted to human gene symbols, whatever the organism studied; row order is not kept.

Column: fimmu-12-622176.nxml--Cytokine_gene
Caption: variants in cytokines genes associated with those events and their frequencies are shown in **Table 2**  Frequency of allelic variants in cytokine genes associated with infectious disease susceptibility and COVID-19 manifestationsInfectious diseases susceptibilityIL1BIL17AIL6TNFVenous thrombosisIL1R1IL1RNCytokine stormrs1800797g.4456A>GFCGR2A
Genes (7): FCGR2A, IL17A, IL1B, IL1R1, IL1RN, IL6, TNF
